Paper: PMC8201279
Gene lists read by software from the paper's tables and supplementary files (Rummagene). Names were converted to human gene symbols, whatever the organism studied; row order is not kept.

Column: ijms-22-06153.nxml--CVDs
Caption: schizophrenia [78,79], depression [80]. Modulation of these receptors has been studied in different CVDs (**Table 1**)  A summary of the implications of various Toll-like receptors (TLRs) in different cerebral vascular diseases (CVDs)TLR2TLR3TLR4TLR7TLR8TLR9
Genes (6): TLR2 TLR3 TLR4 TLR7 TLR8 TLR9
